Gene lists read by software from the paper's tables and supplementary files (Rummagene). Names were converted to human gene symbols, whatever the organism studied; row order is not kept.

Genes (42): AARS2, ALKBH1, ANGEL2, APEX1, ATAD3A, ATAD3B, AURKAIP1, CARS2, CDK5RAP1, CHCHD1, COA3, COX14, DAP3, DARS2, DDX28, DHX30, DNA2, EARS2, ELAC2, ENDOG, ERAL1, EXD2, EXOG, FARS2, FASTK, FASTKD1, FASTKD2, FASTKD5, GADD45GIP1, GATB, GFM1, GRSF1, GTPBP10, GTPBP3, GUF1, HARS2, HEMK1, HSD17B10, IARS2, LACTB2, LARS2, MTRFR
Column: DataSheet1.pdf-5-gene

Genes (42): LIG3, LRPPRC, METAP1D, METTL15, METTL17, METTL4, METTL5, MGME1, MIEF1, MRPL1, MRPL10, MRPL11, MRPL13, MRPL14, MRPL15, MRPL16, MRPL17, MRPL18, MRPL19, MRPL2, MRPL21, MRPL22, MRPL23, MRPL24, MRPL27, MRPL28, MRPL3, MRPL30, MRPL32, MRPL34, MRPL35, MRPL36, MRPL37, MRPL38, MRPL39, MRPL4, MRPL40, MRPL41, MRPL42, MRPL43, MRPL44, MRPL47
Column: DataSheet1.pdf-5-gene_1

Genes (42): KGD4, MRPL48, MRPL50, MRPL51, MRPL52, MRPL53, MRPL54, MRPL55, MRPL57, MRPL9, MRPS10, MRPS11, MRPS12, MRPS14, MRPS15, MRPS16, MRPS18A, MRPS18B, MRPS18C, MRPS2, MRPS23, MRPS24, MRPS26, MRPS27, MRPS28, MRPS30, MRPS31, MRPS33, MRPS34, MRPS35, MRPS5, MRPS7, MRPS9, MRRF, MTERF1, MTERF3, MTERF4, MTFMT, MTG1, MTG2, MTIF2, MTIF3
Column: DataSheet1.pdf-5-gene_2

Genes (43): FASTKD4, MTPAP, MTRF1, MTRF1L, NARS2, NGRN, NSUN2, NSUN3, NSUN4, OSGEPL1, OXA1L, PARS2, PDE12, PIF1, PNPT1, POLB, POLDIP2, POLG, POLQ, POLRMT, PPA2, PRIMPOL, PTCD3, PUS1, QRSL1, QTRT1, RARS2, RBFA, RECQL4, REXO2, RMND1, RNASEH1, RPUSD3, SLIRP, SSBP1, SUPV3L1, TACO1, TARS2, TEFM, TFAM, TFB1M, TFB2M, THG1L
Column: DataSheet1.pdf-6-MTO1

Genes (43): AFG3L2, AGK, AIFM1, ATAD1, CASP3, CASP8, CASP9, CHCHD4, CLPB, CLPP, CLPX, DNAJA3, DNAJC11, DNAJC15, DNAJC19, DNAJC4, DNLZ, FKBP10, GFER, GRPEL1, GRPEL2, HSPD1, HSPE1, HTRA2, IDE, IMMP1L, TOP1MT, TOP3A, TRIT1, TRMT1, TRMT10C, TRMT2B, TRMT5, TRNT1, TRUB2, TSFM, TUFM, UNG, VARS2, WARS2, YARS2, YBEY, YRDC
Column: DataSheet1.pdf-6-TIMM21

Genes (43): LACTB, LAP3, MIPEP, MTX1, MTX2, MUL1, NLN, OMA1, PAM16, PARK7, PARL, PHB1, PHB2, PITRM1, PMPCA, PMPCB, PRSS35, ROMO1, SAMM50, SPG7, STOML2, TIMM10, TIMM10B, TIMM13, TIMM17A, TIMM17B, TIMM22, TIMM44, TIMM50, TIMM8A, TIMM8B, TIMM9, TOMM20, TOMM22, TOMM34, TOMM40, TOMM40L, TOMM5, TOMM6, TOMM7, TRAP1, UQCRC1, UQCRC2
Column: DataSheet1.pdf-6-IMMP2L

Genes (43): ACAD9, ATPAF1, ATPAF2, BCS1L, CEP89, CMC1, CMC2, COA1, COA4, COA5, COA6, COA7, COX10, COX11, COX15, COX16, COX17, COX18, COX4I1, NDUFB4, NDUFB5, NDUFB6, NDUFB7, NDUFB8, NDUFB9, NDUFC1, NDUFC2, NDUFS1, NDUFS2, NDUFS4, NDUFS5, NDUFS6, NDUFS7, NDUFS8, NDUFV1, NDUFV2, NDUFV3, NUBPL, PET100, PNKD, SCO1, XPNPEP3, YME1L1
Column: DataSheet1.pdf-7-USP30

Genes (43): COX5B, COX6A1, COX6B1, COX6B2, COX6C, COX7A1, COX7A2, COX7A2L, COX7B, COX7C, COX8A, CYC1, CYCS, ECSIT, HCCS, HIGD1A, HIGD2A, LYRM2, LYRM7, NDUFA1, NDUFA10, SCO2, SDHA, SDHAF1, SDHAF2, SDHB, SDHC, SDHD, SURF1, TIMMDC1, TMEM126A, TMEM126B, TMEM177, TMEM186, TMEM70, TTC19, UQCC1, UQCC2, UQCC3, UQCR10, UQCR11, UQCRB, UQCRFS1
Column: DataSheet1.pdf-7-COX5A

Genes (43): AADAT, AASS, ABCB10, ABCB7, ABHD10, ABHD11, ACAA1, ACAA2, ACACB, ACAD8, ACADM, ACADS, ACADSB, ACADVL, ACAT1, ACLY, ACO2, ACOT11, ACOT2, ACOT7, COXFA4, NDUFA12, NDUFA13, NDUFA2, NDUFA3, NDUFA5, NDUFA6, NDUFA8, NDUFA9, NDUFAB1, NDUFAF1, NDUFAF2, NDUFAF3, NDUFAF4, NDUFAF5, NDUFAF6, NDUFB1, NDUFB10, NDUFB11, NDUFB2, NDUFB3, UQCRH, UQCRQ
Column: DataSheet1.pdf-7-NDUFA11

Genes (43): ACP6, ACSF2, ACSF3, ACSL1, ACSL6, ACSM4, ACSM5, ACSS1, ACSS3, AGPAT4, AGPAT5, AGXT, AIFM2, AK2, AK3, AK4, AKR1B10, AKR7A2, ALAS1, ALDH18A1, ALDH1B1, ALDH1L1, ALDH1L2, ALDH2, ALDH3A2, ALDH4A1, ALDH6A1, ALDH7A1, ALDH9A1, AMT, AUH, BCAT2, BCKDHB, BCKDK, BDH1, BOLA1, BOLA3, BPHL, CA5A, CA5B, CAT, CBR3, CBR4
Column: DataSheet1.pdf-8-ACOT9

Genes (43): CHDH, CHPT1, CISD1, CKMT1A, CLYBL, CMPK2, COASY, COMT, COQ10A, COQ10B, COQ2, COQ3, COQ4, COQ7, COQ9, CPOX, CPS1, CPT1A, CPT1C, CPT2, CRLS1, CROT, CS, CYB5B, CYB5R3, CYP27A1, D2HGDH, DBI, DBT, DCXR, DECR1, DGUOK, DHODH, DHRS2, DHRS4, DHTKD1, DLAT, DLST, DMGDH, DTYMK, DUT, ECHDC1, ECHS1
Column: DataSheet1.pdf-8-CHCHD7

Genes (43): ECI2, EHHADH, EPHX2, ETFA, ETFB, ETFDH, ETHE1, FAHD1, FASN, FDPS, FDX1, FDXR, FECH, FH, FHIT, FLAD1, FPGS, FTH1, FXN, GATM, GCAT, GCDH, GCSH, GLDC, GLRX2, GLRX5, GLS, GLUD1, GLUD2, GLYAT, GOT2, GPAM, GPAT2, GPD2, GPT2, GPX4, GRHPR, GSR, GSTK1, GSTZ1, GUK1, HADH, MIMS2
Column: DataSheet1.pdf-8-ECI1

Genes (43): HADHB, HAGH, HIBADH, HIBCH, HINT1, HINT2, HMGCL, HSCB, HSD17B4, HSD17B8, HSPA9, IBA57, IDH2, IDH3A, IDH3B, IDH3G, IDI1, ISCA1, ISCU, IVD, L2HGDH, LDHAL6B, LDHB, LDHD, LIAS, LYPLA1, LYPLAL1, LYRM4, MAOA, MCAT, MCCC1, MCCC2, MCEE, MDH2, ME2, ME3, MECR, MGST1, MGST3, MLYCD, MMAA, MMAB, MMADHC
Column: DataSheet1.pdf-9-HADHA

Genes (43): ASPNAT, MPC1, MPC2, MPST, MSRA, MSRB2, MSRB3, MTHFD1L, MTHFD2, MTHFD2L, MTHFS, NADK2, NAGS, NEU4, NFU1, NIT2, NME3, NME4, NME6, NMNAT3, NNT, NT5DC2, NT5M, NUDT13, NUDT19, NUDT2, NUDT5, NUDT8, NUDT9, OAT, OGDH, OGDHL, OSBPL1A, OXCT1, OXCT2, OXR1, OXSM, PAICS, PANK2, PC, PCBD2, PCCA, PCCB
Column: DataSheet1.pdf-9-MOCS1

Genes (43): PDHA1, PDHB, PDHX, PDK2, PDK3, PDK4, PDP1, PDP2, PDSS2, PGS1, PHYH, PNPLA8, PNPO, PPM1K, PPOX, PRDX2, PRDX3, PRDX4, PRDX5, PRDX6, PRELID1, PRODH, PTGES2, PYCR1, PYCR2, QDPR, RDH13, RFK, RPIA, RSAD1, SARDH, SCP2, SDSL, SERAC1, SFXN1, SFXN3, SFXN5, SHMT2, SIRT4, SIRT5, SLC25A1, SLC25A10, SLC25A11
Column: DataSheet1.pdf-9-PCK2

Genes (43): PTGR3, SLC25A13, SLC25A14, SLC25A15, SLC25A19, SLC25A20, SLC25A21, SLC25A23, SLC25A24, SLC25A25, SLC25A28, SLC25A3, SLC25A32, SLC25A33, SLC25A37, SLC25A38, SLC25A4, SLC25A41, SLC25A42, SLC25A44, SLC25A5, SLC25A52, SLC25A6, SOD1, SOD2, SPR, SPTLC2, STARD7, SUCLA2, SUCLG1, SUCLG2, SUGCT, SUOX, TAMM41, THEM4, TK2, TMLHE, TRIAP1, TSPO, TST, TXN2, TXNRD1, TXNRD2
Column: DataSheet1.pdf-10-SLC25A12

Genes (43): ABCB8, ABCD1, ABCD2, ABCD3, ADCY10, AKAP1, AKAP10, BLOC1S1, C1QBP, EFHD1, FUNDC2, IFI27, LETM1, LETMD1, MACROD1, MAVS, MCU, MICU1, MICU2, MICU3, MPV17, MRS2, MTCH1, MTCH2, SFXN2, SFXN4, SLC25A16, SLC25A18, SLC25A27, SLC25A35, SLC25A39, SLC25A40, SLC25A43, SLC25A45, SLC25A46, SLC30A9, SLC8B1, SMDT1, UCP2, UCP3, VDAC1, VDAC2, VDAC3
Column: DataSheet1.pdf-10-ABCA9

Genes (43): AHCYL1, APOO, APOOL, ARL2, ARMC10, ARMCX1, ARMCX3, BAD, BAK1, BAX, BBC3, BCL2, BCL2A1, BCL2L1, BCL2L10, BCL2L11, BCL2L13, BCL2L2, BID, BIK, BNIP3, BNIP3L, BOK, CHCHD2, CHCHD3, CHCHD6, DIABLO, DNM1L, FIS1, FKBP8, FUNDC1, GHITM, IMMT, MCL1, MFF, MFN1, OCIAD2, PDE2A, PPIF, PPTC7, PRKACA, RHOT1, RHOT2
Column: DataSheet1.pdf-10-NLRX1

Genes (5): MGARP, MIEF2, MTFR1, MTFR2, MTX3
Column: DataSheet1.pdf-12-MFN2

Genes (5): NIPSNAP1, OPA1, PMAIP1, RMDN3, SNAP29
Column: DataSheet1.pdf-12-NBR1

Genes (5): STX17, STYXL1, SYNJ2BP, TMEM11, VPS13D
Column: DataSheet1.pdf-12-SPIRE1

Genes (43): ARID1A, CCT8, DHX29, DPF2, ENO1, FGB, H1-10, H2AC4, HNRNPM, HNRNPR, HSP90AB1, IGLL5, ILF3, KBTBD3, MIF, PRKDC, RBMX, RPL10, RPL18, RPL21, RPL29, RPL30, RPL34, RPL37A, RPN1, RPS16, RPS19, RPS2, RPS23, RPS28, RPS3, RPS5, RPS6, RPS9, RPSA2, SLC25A1, SMARCA2, SNRNP70, SNRPA, SS18, TMPO, TPI1, TRIP11
Column: DataSheet1.pdf-13-HSPA9

Genes (43): ABCA5, ALB, ARHGEF18, ATP5F1A, CAPRIN1, CNN2, CNN3, CTPS1, DUSP3, H4C1, HNRNPL, HSP90B1, ILF2, IMPDH2, KHDRBS1, MATR3, MCM7, PCNX4, PDIA3, PLCH1, PLPBP, RPL13, RPL18A, RPL23A, RPL3, RPL32, RPL6, RPL9, RPS15A, RPS3A, SH3GLB2, SIPA1L1, SLC25A3, SMARCC1, SMARCD2, SNRPN, SRSF3, SYNE1, TCP1, TIAM2, TRIM21, TXN, UBA52
Column: DataSheet1.pdf-13-RPS4X

Genes (23): AKAP19, BORCS7, CDC50B, CLSTN2, CTF1, EID2B, FCMR, FMO4, GPR160, H2AC20, HOXC10, LIF, MANEAL, MRPS5, PDCD2L, PRKCQ, SEPTIN4, SIAH1, SULF1, TSPAN10, TTBK1, TTLL3, ZNF571
Column: DataSheet1.pdf-14-Name

Paper: PMC12819664
